Paper: PMC6438043
Source: Rummagene, which extracts columns of genes from supplementary tables. Genes are given as human symbols even where the study used another organism, and not in the table's order.

Column: 13058_2019_Article_1128.nxml--Symbol
Caption: We also analyzed the 11 selected genes in 579**6**  Gene alteration in 5796 breast cancer subjectsBHLHE22EGR3WIF1FOXQ1FZD8DSC3KRT5SDC1EAF2RASGRP1APOBEC3G
Genes (48): ADAMTS18, AMFR, BMP5, BTG1, C3orf70, C9orf152, CA2, CLIC6, COL1A1, COL3A1, COL6A6, CXCL1, DLG5, DZANK1, EDN1, ELOVL2, ENPP6, EREG, FMO5, FOXQ1, GLA, GLRB, GREM1, GRIA3, HEPACAM2, KCNA1, KCNE4, KDM4B, LRRC2, MFAP3L, MLLT3, NDST1, PMAIP1, PRELID3B, PRSS23, PTHLH, RAPGEF4, SBSPON, SCARB2, SLC26A3, SLC31A1, SRSF6, TCIM, TM4SF18, TOX3, UGT2B15, WIF1, ZNF385B

Column: 13058_2019_Article_1128.nxml--Genes
Caption: We also analyzed the 11 selected genes in 579**6**  Gene alteration in 5796 breast cancer subjectsBHLHE22EGR3WIF1FOXQ1FZD8DSC3KRT5SDC1EAF2RASGRP1APOBEC3G
Genes (11): APOBEC3G, BHLHE22, DSC3, EAF2, EGR3, FOXQ1, FZD8, KRT5, RASGRP1, SDC1, WIF1

Column: 13058_2019_1128_MOESM1_ESM.xlsx-Additional_File1-all_probes-Unnamed_2
Caption: Analyses of gene expression according to TSLP identified 286 genes (4**1**)  Complete list of differentially expressed probesets (416 probes). (XLSX 101 kb)
Genes (272): ADAMTS18, AMFR, AMPD1, ANXA1, APOBEC3G, ARHGAP30, ARHGAP9, ASPHD2, ATP2A3, BBOX1, BHLHE22, BLNK, BMP5, BTG1, C16orf54, C1S, C3, C3orf70, C9orf152, CA2, CALHM6, CAMK4, CCL19, CCL2, CCL5, CCR2, CCR5, CD2, CD247, CD27, CD38, CD3D, CD48, CD52, CD53, CD69, CD8A, CD96, CDCA7, CLDN19, CLIC6, COA1, COL1A1, COL3A1, COL6A6, COLGALT2, CORO1A, CRTAM, CST7, CX3CR1, CXCL1, CXCL10, CXCL14, CXCL9, CXCR6, CYB5R2, CYFIP2, CYS1, CYTIP, DACT1, DCN, DERL3, DIRAS3, DKK2, DKK3, DLG5, DRC9, DSC3, DSG3, DZANK1, EAF2, EDN1, EGR3, EHD3, ELOVL2, EMB, ENPP6, EOMES, EPHA7, EPHB1, EREG, EVI2B, FAM169A, FASLG, FAT2, FCRL5, FDCSP, FGF1, FGFR2, FHL2, FHOD3, FMO5, FOXQ1, FYB1, FZD8, GLA, GLI3, GLRB, GPR171, GPR18, GPR183, GPR65, GREM1, GRIA3, GSAP, GZMA, GZMK, HAPLN3, HAS3, HCLS1, HCST, HEPACAM2, HLA-DOA, HLA-DPA1, HLA-DPB1, HLA-DRA, HSD17B2, IGLL5, IKZF1, IL12RB1, IL16, IL2RB, IL7R, IRF4, ITGAL, ITK, JAK3, JCHAIN, KBTBD8, KCNA1, KCNE4, KCNMA1, KDM4B, KIF5C, KLHL29, KLHL6, KLRB1, KRT5, KY, LAMA2, LAMP3, LAT, LAX1, LBH, LCK, LCP2, LDLRAD4, LPXN, LRRC2, LTBP2, LY9, MED24, MEI1, MFAP3L, MFAP4, MFGE8, MLLT3, MOB3B, MPZL1, MTHFD1L, MYLK, MZB1, NAP1L2, NCOR2, NDST1, NFASC, NFATC2, NPAS3, NTRK2, OSBPL3, OSR2, PARP8, PAWR, PDE1C, PDGFRA, PDLIM4, PI3, PIP5K1B, PLAAT4, PLCXD2, PLP2, PMAIP1, PODXL, POU2AF1, POU6F1, PPOX, PPP2R2B, PRELID3B, PRIMA1, PRKACB, PRKCA, PRKCB, PRKCQ, PRRT2, PRSS12, PRSS23, PSMB9, PTGFR, PTHLH, PTPN22, PTPRC, PYHIN1, RAPGEF4, RASGRP1, RASSF5, RIMS3, RNF183, RTP4, SALL1, SAMD3, SAMSN1, SASH3, SBSPON, SCARB2, SCML4, SCN7A, SCNN1G, SDC1, SEL1L3, SELPLG, SEMA4D, SETBP1, SH2D1A, SIPA1L1, SLAMF1, SLAMF7, SLC26A3, SLC31A1, SLFN13, SP140, SPHK1, SPINK2, SPOCK2, SRSF6, SSPN, STK17A, STMN2, SULF1, SULF2, SUSD4, TAGAP, TAGLN, TCF19, TCIM, TENT5C, THEMIS, TLR7, TM4SF18, TMEM255A, TNFRSF17, TNS4, TOX, TOX3, TP53AIP1, TP73, TRAF3IP3, TREM2, TSPAN12, TYMS, UBE2J1, UGT2B15, UHRF1, USP31, VCAM1, VIT, WIF1, WIPF3, XCL1, XDH, YME1L1, ZIC1, ZNF385B

Column: 13058_2019_1128_MOESM6_ESM.xlsx-LCM_probesets_FDR_0_1-Unnamed_2
Caption: Analysis of gene expression differences between epithelium and stroma showed 730 genes (95**6**)  Genes differentially expressed between epithelial and stromal tissues. (XLSX 189 kb)
Genes (640): AAK1, AASS, ABCA1, ABCA8, ABCC9, ABLIM3, ACACB, ACADL, ACER3, ACKR1, ACKR3, ACO1, ACOX1, ACSL1, ACSS3, ACTR2, ACVR1C, ADAM33, ADCY7, ADGRF5, ADGRL3, ADGRL4, ADH1B, ADIPOQ, ADIRF, ADM, ADRB1, ADRB2, AFAP1L1, AFAP1L2, AGO3, AGPAT3, AGTR1, AKAP12, AKR1C1, AKR1C2, AKR1C3, AKT3, ALDH2, AMOTL2, ANAPC5, ANGPT1, ANGPT2, ANK2, ANKDD1A, ANKRD40, ANKRD44, ANXA11, AOC3, APBB1IP, APLNR, APOD, APOLD1, AQP1, ARHGAP20, ARHGEF40, ARPC1B, ASPA, ATP2B4, ATP6V1H, ATP8B4, AVPR1A, B2M, BCL6, BICD1, BNC2, BOK, BRD4, BST2, BTNL9, C11orf96, C16orf54, C19orf12, C6orf62, C8orf34, CA4, CADM3, CALCRL, CALD1, CALHM2, CARD10, CASP10, CAT, CAV1, CAV2, CAVIN2, CBFA2T2, CCDC178, CCDC3, CCDC50, CCDC69, CCDC80, CCDC85A, CCM2L, CCN2, CD300LG, CD36, CD93, CD99, CDC42EP3, CDH5, CDH6, CDKN1C, CDKN2B, CDKN2C, CDO1, CEBPA, CEBPD, CELF2, CEP126, CEP68, CERT1, CFLAR, CHD9, CHRDL1, CHSY3, CIDEC, CLEC1A, CLIC5, CLK4, CLMP, CLSTN2, COL12A1, COL1A2, COL21A1, COL4A1, COL4A2, COL5A3, COPZ2, CPM, CPNE2, CPNE8, CPVL, CPXM2, CR1, CREB1, CRTAP, CSF2RB, CSGALNACT1, CTSC, CUX1, CXCL12, CYP1B1, CYP4B1, DAAM2, DAB2, DACT1, DCLRE1C, DCUN1D3, DDR2, DDX3X, DGAT2, DHDDS, DHRS3, DIAPH2, DLC1, DNAAF9, DNAJC7, DOCK11, DST, DUSP1, DUSP3, DYNC1LI2, DYSF, EBF1, EBF2, EBF3, ECHS1, ECM2, ECSCR, EDNRB, EFEMP2, EGFR, EHBP1, EHD2, ELK4, ELOVL7, ELP2, EMCN, EML1, EMP1, EMX2, ENOX1, ENPP2, EPAS1, EPB41L3, EPDR1, EPG5, EPHA3, EPS15L1, ERG, ETS2, F3, FABP4, FABP5, FADS3, FAH, FAM120A, FAM162B, FAM185A, FAM43A, FCF1, FCGR2B, FERMT2, FEZ2, FGD4, FGD5, FGL2, FHL1, FILIP1, FILIP1L, FKBP14, FKBP9, FLI1, FLNC, FLT1, FNBP1, FNDC3B, FOXN3, FRMD3, FYN, FZD4, G0S2, G3BP1, GADD45A, GAS7, GBE1, GDPD5, GFOD1, GHR, GIMAP1, GIMAP4, GIMAP6, GIMAP7, GIMAP8, GIPC2, GJA4, GJA5, GJC1, GLIS2, GLYAT, GNAQ, GNG11, GNS, GPAM, GPATCH11, GPC6, GPD1, GPM6A, GPR146, GPR180, GPR4, GPX3, GPX4, GRB2, GRK3, GRK5, GUCY1A2, GXYLT2, GYG2, GYPC, HACD2, HBB, HECW2, HHEX, HINT3, HIPK2, HMOX1, HOXB7, HOXB8, HOXD4, HSPA12A, HSPA12B, HYCC2, ID1, ID3, IFI27, IFI44L, IFNGR1, IGF1, IGF2BP2, IGFBP5, IGFBP6, IGFBP7, IKZF1, IL18R1, INMT, INSIG1, IRAK3, IRS2, ISLR, ITCH, ITGB1, ITGB1BP1, ITIH5, ITPK1, ITPRIPL2, ITSN1, JAK1, JAM2, JCAD, KANK2, KANK3, KANK4, KCNB1, KCNE3, KCNJ8, KCTD12, KDR, KHDRBS3, KLB, KLF2, KLF4, KLF6, KLF7, KLF9, KLHDC8B, KLHL3, KMT2A, KNOP1, KPNA4, LAMA4, LATS2, LDB2, LDB3, LEP, LETM1, LMCD1, LMO3, LNPEP, LONRF1, LONRF2, LOXL2, LPAR1, LPL, LPP, LRRN3, LVRN, LYST, LYVE1, LYZ, MACF1, MAFB, MAN1C1, MAOA, MAP1B, MAP3K20, MAP4, MAP4K4, MARCHF2, MARCHF6, MARCKS, MCAM, MCTP1, ME1, MECOM, MEDAG, MEOX1, MEOX2, MGLL, MGST1, MKNK1, MLXIP, MMD, MMP16, MMRN1, MMRN2, MOB1A, MORF4L2, MRGPRF, MRPL30, MSRB3, MSX1, MXRA7, MYCBP2, MYCT1, MYO1C, NAALAD2, NASP, NAV1, NCAM1, NEURL1B, NFATC1, NFATC2, NFIC, NID2, NKTR, NMNAT2, NMT2, NNMT, NOTCH3, NOTCH4, NPR1, NPR3, NR1D2, NR2F2, NR5A2, NRN1, NRP1, NRP2, NTM, NUAK1, OGA, OLFM1, OLFML1, OR51E1, ORAI2, PAG1, PALMD, PAPPA, PARM1, PCDH17, PCDH9, PCK1, PCMTD2, PCOLCE, PCOLCE2, PCSK5, PCYOX1, PDAP1, PDCD6, PDE11A, PDE3B, PDE4A, PDE7B, PDE8B, PDK4, PDXK, PEA15, PEAR1, PECAM1, PECR, PHACTR2, PHLDB2, PID1, PIK3CA, PIR, PLAAT3, PLAAT5, PLAC9, PLAGL1, PLIN1, PLOD2, PLPPR4, PLXNA4, PLXND1, PMEPA1, PPARG, PPP1R18, PPP1R1A, PPP2R1B, PREX2, PRF1, PRICKLE1, PRKAR2B, PROCR, PROX1, PRR5, PRXL2A, PRXL2C, PSMG4, PTGDR, PTGDS, PTGER3, PTP4A3, PTPN14, PTPRB, PTPRM, PTPRS, PXDN, PYGL, QKI, QTMAN, RAB31, RALGAPA2, RAPGEF5, RARRES2, RASIP1, RASSF2, RBMS1, RBMS3, RBP4, RBPMS2, RCAN2, RDX, RFLNB, RFTN1, RGS22, RGS5, RHOB, RHOBTB3, RHOJ, RHOQ, RIMKLB, ROBO4, RPS6KA2, RRAS, RUFY2, RUNDC3B, RUNX1T1, RXRA, S100A10, S100A8, S100A9, S100B, SAMD4B, SAMHD1, SASH1, SCARF1, SCD, SCIN, SCN3A, SEC14L1, SEMA3G, SEPTIN11, SEPTIN6, SERINC3, SERPINB6, SERPINB9, SESTD1, SETBP1, SH3KBP1, SHANK3, SIX1, SLC16A7, SLC19A3, SLC25A37, SLC2A3, SLC35G2, SLC6A16, SLC7A6, SLCO1C1, SLCO3A1, SLFN5, SNED1, SNTB2, SON, SORBS1, SOX17, SOX7, SPATA22, SPECC1, SPEN, SPRY1, SPTAN1, SPTBN1, SPX, SRGAP2C, SRPX, SRPX2, STAB1, STEAP4, STK4, STON1, STX11, STX2, STXBP1, SVEP1, SYNPO2, SYT11, TACC1, TACR1, TAL1, TASL, TBC1D24, TBX15, TCF4, TEAD1, TEK, TFPI, THBD, THBS4, THRSP, THSD7A, THY1, TIMP2, TIMP3, TIMP4, TIPE1, TLCD2, TLE1, TMED10, TMEM100, TMEM132C, TMEM170B, TMEM204, TMEM273, TMEM39A, TMEM43, TMOD1, TNFAIP2, TNFSF13B, TNRC6B, TNS1, TOR4A, TPST2, TRIB2, TSC22D3, TSPAN7, TTC28, TTC7B, TTLL5, TUBB2A, TUBB6, TWIST1, TWIST2, U2AF1, U2SURP, UBE2B, UBXN7, USF3, VEGFC, VGLL3, VIM, VKORC1L1, VPS13C, VPS37A, VSIR, VSTM4, VWF, WARS1, WASF2, WNK1, YTHDC1, ZBTB16, ZBTB20, ZBTB4, ZBTB47, ZBTB7A, ZCCHC24, ZEB1, ZEB2, ZFAND6, ZFHX3, ZFPM2, ZNF423, ZNF493, ZNF518A, ZNF609, ZNF641

Column: 13058_2019_1128_MOESM6_ESM.xlsx-LCM_probesets_FDR_0_1-Unnamed_10
Caption: Analysis of gene expression differences between epithelium and stroma showed 730 genes (95**6**)  Genes differentially expressed between epithelial and stromal tissues. (XLSX 189 kb)
Genes (674): ABHD17C, ABRACL, ACADSB, ACOX3, ACTR3B, ACTR6, ADAM10, ADGRG2, AFG1L, AGA, AGO4, AGR3, AJUBA, ALDH7A1, ALKAL2, ALKBH8, AMDHD1, ANAPC10, ANXA3, AP1G1, AP1S2, ARFGEF3, ARHGAP32, ARID2, ARIH2, ARL4C, ARMC8, ARMCX5, ARSD, ASB3, ATG2B, ATL2, ATP13A4, ATP1B1, ATP2B1, ATP6V0E1, ATP6V1E2, ATP8B1, ATXN1, AZGP1, B3GALT5, BAMBI, BCAS4, BCL11A, BCOR, BEX1, BEX2, BEX5, BIK, BLNK, BLZF1, BMAL1, BPNT1, BRWD1, BSPRY, BTC, C10orf143, C17orf75, C1orf116, C1orf226, C1orf74, C2orf72, C2orf76, C5orf34, C5orf63, C9orf152, CA12, CA8, CAAP1, CAB39L, CAMTA1, CARNMT1, CASZ1, CATSPERB, CCAR2, CCDC110, CCDC15, CCDC34, CCDC77, CCN6, CD24, CDC50B, CDCP1, CDKL2, CDS1, CEACAM1, CELF5, CELSR1, CEP15, CEP162, CEP41, CEP43, CEP57, CEP70, CEP78, CERS6, CFAP44, CFAP68, CFAP70, CFAP91, CFAP97, CHD2, CHDH, CHEK1, CHMP4C, CHST9, CIMAP3, CISD2, CKS2, CLASP2, CLCA2, CLCC1, CLDN12, CLDN8, CLYBL, CMTR2, CMYA5, CNOT1, COBL, COL4A5, COPS8, CRACR2B, CREB3L4, CRIPT, CRISPLD1, CROT, CSNK1A1, CSRNP3, CYP39A1, CYP7B1, DARS1, DCAF10, DCAF17, DCP2, DCPH1, DCUN1D5, DDX31, DENND1B, DMAC1, DNA2, DNAAF11, DNAAF2, DNAAF4, DNAH14, DNAI4, DNAI7, DNAJC12, DNAJC9, DNALI1, DPH5, DSC2, DUSP16, DUT, DYNLRB2, DYNLT2B, EARS2, ECT2, EDIL3, EDN3, EFCAB11, EFCAB7, EFHC1, EFNA4, ELAPOR1, ELL3, ELMOD2, EML5, ENPP5, ENTPD6, EPB41L4B, EPB41L5, EPCAM, EPHB1, EPS8L1, EPS8L2, ERBB3, ERBB4, ERLIN2, ERMAP, ERMP1, ERP27, ESRP1, ESRRG, F2RL1, FAAH2, FAF1, FAM110C, FANCF, FANK1, FARP1, FAXC, FBXO15, FGFR2, FGGY, FIGNL1, FLRT3, FMO5, FOXA1, FOXQ1, FRAS1, FRK, FRS2, FSD1L, FUT9, FXR1, FXYD3, FYB2, FZD3, GALNT3, GALNT7, GASK1A, GATA3, GCFC2, GCNT2, GDAP1, GDAP2, GEMIN2, GEMIN6, GEMIN8, GGT6, GLRB, GMFB, GMNN, GNL2, GOPC, GPATCH2, GPD2, GPR160, GRAMD1C, GREB1L, GRHL1, GRTP1, GSTO2, H2AC25, H2AC6, H2BC12, H2BC5, H3C6, HAT1, HAUS1, HNMT, HOMER2, HOOK1, HS3ST1, HSF2, HSPE1, IFT25, IKZF2, IL17RB, IL20RA, IMMP1L, INAVA, INIP, IP6K2, IQGAP2, IRX2, ITGA10, ITGA2, ITGB3BP, ITGB8, ITPR2, JADE3, JPH1, KCNN4, KCNS3, KCTD3, KDM5B, KIT, KLHDC9, KLHL13, KLHL41, KLHL5, KMT2A, KSR2, KY, LARP1B, LCA5, LCOR, LDLRAD4, LEKR1, LGR4, LGR6, LIPH, LLGL2, LRP2, LRP4, LRPAP1, LRRC37A3, LRRC8B, LSM5, LSM8, LTO1, LYSET, LZTFL1, MAGI3, MAL2, MAN1A2, MAP2, MAP7, MAP9, MAPK8, MAPKAP1, MARVELD3, MASTL, MB, MBNL3, MDH1B, MEAF6, MEGF10, METTL15, METTL18, METTL4, MGAT4A, MGME1, MLF1, MLPH, MMP7, MNS1, MOCOS, MON2, MOSPD1, MPHOSPH6, MPP3, MPP7, MPZL2, MRE11, MREG, MRPL13, MRPL52, MSX2, MTERF2, MTF2, MTHFD2L, MUC1, MYB, MYEF2, MYL6B, MYNN, MYO5B, MYO6, N4BP2, NAA15, NANS, NAPEPLD, NAT1, NBPF3, NCEH1, NCK1, NDUFAF4, NEBL, NEDD4L, NEK5, NETO2, NHERF1, NLN, NME5, NR2C1, NSD3, NSG1, NSUN7, NT5DC1, NTRK2, NUDT12, NVL, OCLN, OGT, OPN3, OVOL2, PABPC1L, PACRG, PACRGL, PAIP1, PAQR3, PARD6B, PARP8, PATJ, PDE1C, PDE7A, PDIK1L, PDK3, PERP, PEX13, PEX7, PFDN4, PGAP1, PGAP2, PGGHG, PGR, PHKA1, PHOSPHO2, PI15, PIBF1, PIERCE2, PIN4, PKIB, PKP2, PLAAT1, PLCH1, PLEKHA6, PLEKHF2, PLPPR1, PLRG1, PLS1, PLXDC2, PMAIP1, POLR1B, POLR3K, PPA2, PPM1H, PRKAA2, PRLR, PROSER2, PRR15L, PRR16, PRSS16, PSMA5, PSTK, PTPN20, PTPN4, RAB27B, RAB38, RAB3IP, RABEP1, RALGPS1, RASEF, RASSF10, RASSF6, RBBP6, RBL1, REL, RERG, REV1, RFESD, RHPN2, RIOK2, RIPK4, RNF128, RNF180, RNF183, RNF43, ROPN1, RORC, RPA3, RPGRIP1L, RPL15, RPL22L1, RPL31, RPP30, RPS29, RPS6KA6, RPS7, RRP15, S100A2, SAMD12, SAMD13, SAMD5, SAMTOR, SATB1, SCAMP1, SCGB1D2, SCGB2A1, SCGB2A2, SCGB3A1, SCN2A, SCNN1A, SCYL3, SDR42E1, SELENOI, SELENOP, SEMA3E, SEPSECS, SERP1, SERPINI1, SERTAD4, SETDB2, SGO2, SGSM3, SHANK2, SHROOM3, SINHCAF, SIRT4, SIRT5, SIX4, SLC12A8, SLC19A2, SLC1A2, SLC1A4, SLC25A12, SLC25A40, SLC30A5, SLC35F3, SLC38A1, SLC41A2, SLC44A3, SLC4A11, SLC60A1, SLC67A2, SLC7A11, SLCO1A2, SLF1, SMC1A, SMC6, SMIM10L2A, SMIM8, SNAPC3, SNRPD1, SNTB1, SORD, SPA17, SPAST, SPATA17, SPEF2, SPICE1, SPIN3, SPINT2, SRD5A1, SREK1IP1, SRP72, SRSF10, SSBP2, SSX2IP, STAP2, STC2, STRBP, STX19, STYK1, STYXL1, SUMO1, SVIP, SYCP2, SYNE4, SYTL4, TADA1, TAT, TAX1BP1, TBC1D30, TBC1D9, TC2N, TESK2, TEX9, TFCP2L1, THAP9, THNSL1, TIFA, TIGD1, TIMM17A, TMED3, TMEM101, TMEM106B, TMEM116, TMEM125, TMEM150C, TMEM165, TMEM168, TMEM237, TMEM267, TMEM68, TMEM80, TMPRSS2, TMPRSS3, TNFSF15, TNIK, TNNI3K, TOM1L1, TOX3, TP53AIP1, TP63, TPBG, TPD52, TPD52L1, TPM1, TPRKB, TRAF4, TRAM1L1, TRAPPC6A, TRIM2, TRIM36, TRIM37, TRIM45, TRMT10A, TRMT10C, TRMT6, TRNAU1AP, TRUB1, TSC22D1, TSLIG2, TTC23, TTC23L, TTC33, TTC39A, TTC5, TUBGCP4, TUFT1, TUSC3, TXN, TYW2, TYW5, UCHL5, UGGT2, UNC5CL, UQCC1, UQCC5, USP43, UTP15, UTP25, VAV3, VPS13A, VTCN1, VWA5A, VWDE, WBP11, WDR35, WDR5B, WNK3, WNT5A, YEATS4, YOD1, ZBTB26, ZDHHC21, ZDHHC23, ZFP3, ZFP37, ZFYVE16, ZG16B, ZGRF1, ZIK1, ZNF107, ZNF138, ZNF141, ZNF180, ZNF185, ZNF207, ZNF225, ZNF230, ZNF239, ZNF256, ZNF268, ZNF283, ZNF30, ZNF311, ZNF32, ZNF322, ZNF334, ZNF33A, ZNF33B, ZNF347, ZNF350, ZNF415, ZNF439, ZNF443, ZNF473, ZNF485, ZNF57, ZNF571, ZNF596, ZNF606, ZNF608, ZNF627, ZNF667, ZNF677, ZNF678, ZNF680, ZNF708, ZNF736, ZNF750, ZNF765, ZNF782, ZNF805, ZNF813, ZNF823, ZNF827, ZNF883, ZSCAN16, ZSCAN9
